Paper: PMC7801702
Gene lists read by software from the paper's tables and supplementary files (Rummagene). Names were converted to human gene symbols, whatever the organism studied; row order is not kept.

Column: 41598_2020_Article_79978.nxml--Primer
Caption: cDNA using SYBR green (Biorad) and gene specific primers can be found in Table **3**  Primers for RT-PCR18SCyclophiliniNOSIL6TNFA20IL10CD206
Genes (5): IL10, IL6, MRC1, TNF, TNFAIP3
